Paper: PMC12611765
Source: Rummagene, which extracts columns of genes from supplementary tables. Genes are given as human symbols even where the study used another organism, and not in the table's order.

Column: 41556_2025_1790_MOESM6_ESM.xlsx-Fig4C-Gene
Genes (1000): CECR2 PAQR4 NFILZ NAMPT KIF5C MUC5AC ZNF232 IRF2BP2 TRIM45 DNAH17 SYN2 OPCML RRP15 SLC38A1 TPRKB SSB PPP2R2D TMEM177 CEACAM20 NQO2 ROCK1 MAPK8IP2 SDHAF2 C11orf24 FER1L5 IL18RAP C20orf203 TMEM269 MNT PIGBOS1 IPMK RC3H2 ZNF510 SDHD APOL4 TMEM161B TCTN2 SMARCD2 TMEM106A CCDC192 DNAH12 ZNF738 SDHA MEF2B C8orf89 PAQR6 CNTRL THSD7B ICE2 SH3GL1 ALAD ADH1C DLST ZNF735 ECSCR MDN1 MTF1 SLC39A7 JRK TNIK BAX TREH SUPT20H MAF1 TEAD1 ZSWIM9 MTREX CAB39 ABCA4 CAPZA3 VPS33B UGT1A6 POU2F2 ENO4 ADCY3 BMI1 EXOC1L CYB5R4 KCTD14 MICU1 KRABD4 CD207 CEP135 PPIL1 KCTD5 PLAGL2 UTP4 FBLL1 UTRN PARN P2RY11 ATP2B1 ZNF217 ACTR3B CFAP299 SVOP FBRS STAC3 TTC7A MTA2 NKAPD1 AFG2A WDR20 MIOS PMPCB CTXND1 NOL4L C14orf132 MARK3 ANKRD40CL EPHB2 CYB5B NBDY WASL SEMA3B CACNA2D1 CFAP97D2 TM6SF1 DMXL1 CDK6 KRTAP1-3 MMADHC HRNR GRIP2 COL6A5 MLXIP TEX28 ERI1 NKX1-1 AGPS CD79A SPMIP1 C2orf15 CCDC88B BTBD3 HLA-G MDFIC2 CCNQ TCF3 PFDN6 KRR1 IZUMO1R ANAPC7 GFPT1 TCAF2 PPP1R12A PRR20G PSME3 ZNF274 UMPS PPCDC METAP1 ACP6 DPEP2NB ATG2A PLEKHB2 EPHA2 DNAJC21 SMIM31 MYBBP1A FEM1A STK11 RRN3 ELP5 ALAS1 PAK1IP1 FOSL1 PBX2 AGA XNDC1N AGPAT1 OR51F1 RHOA RAD23A VAPB GRB14 MRLN PIK3CD RUNX1 MAL2 PPAT POLR2K LBHD2 RPP14 MPHOSPH8 PSTK CSF3 BECN1 POP4 C1orf210 ZFTRAF1 CD81 SLC35F5 TMEM272 EXOC6 GTF2H5 SUPT4H1 SLC25A6 C17orf113 OR8G1 SEPSECS ARHGAP45 NPIPB11 NUDT18 UQCRHL LAMA5 POLR3H MAT2B VBP1 STN1 IPPK MYO15B ENC1 SRSF8 SLC46A1 FAM227A TADA2B ZMYND8 ZNF487 SKA1 NOLC1 TTLL8 PCDHA9 TP63 GMFB UBE2G2 ZSWIM6 SERTM2 ETS1 MCL1 C2orf81 FBXO9 FAM228B DACH2 ANKRD36B PIGT TAF5L BRCA1 TTC6 RTP2 C21orf91 POTEF SIGIRR ZFTA LTBP4 TMPRSS11B BCDIN3D SLC7A11 RAB5IF ZNF888 KDM1A KNSTRN FSAF1 PRMT8 STMN1 AK6 PISD ZNF213 PINX1 PKD1L3 PFDN1 CTNNA1 OR4C6 ERRFI1 ZNF525 GLRA2 UBE2J2 CNOT4 ATXN10 RDM1 CCDC47 PIM2 SSR2 GCSH RER1 PACRGL COX5B SDHB FECH KLF18 PYROXD1 TEAD3 ANKMY2 SERPINB11 LHFPL3 CTPS1 DCLRE1A DAB2IP NUP188 MAGEL2 ZNF718 SEL1L RASSF10 LIAS UVRAG SLC25A17 KCNJ4 ARHGEF7 AHCY SLC16A1 LIPT1 ARHGAP39 VSIG10L2 HSPA8 EXT1 PAX5 KTI12 P3H3 TMBIM1 WDR97 NEFL C1orf232 DCAF13 SUMO2 GNG7 OR2J1 ARF6 REP15 OR6J1 MSANTD5 XYLT2 CCDC196 RHBG CCDC198 PERM1 PIGH FANCI KCNQ5 WDR75 PPP1R12C MANEAL OR2W3 CAMSAP2 SLC35F4 CDRT4 PEX26 ZBED1 SPDYE1 FAR1 ZFP42 APELA CSNK2A2IP ITGAV SLC35G4 POLDIP2 NAIP ITPK1 DYNAP HEBP1 NOP16 SLC29A1 UBA52 CHST7 GUF1 APPL1 OR4E1 STX3 CPLX3 VRK1 SBK3 LRP8 CTU2 SMG5 TRPC5OS GFI1 OR51A7 OOSP3 SH3RF3 MLPH UROS PRAMEF20 WDR37 UTP18 XIRP1 POLR3D CTTN MMP12 RAD54L SMS SLC25A36 FDPS SRFBP1 DDIAS SMIM41 TEX50 GARS1 GPHB5 NMNAT1 TLCD5 EDDM13 SMIM33 PCDHB9 PXN C1D RFX7 GZF1 NDRG3 H2BK1 BTNL2 BCOR YY1 MLIP SRSF11 ANLN HOOK1 NOC4L ZNF275 EN1 SLC38A5 OR52N4 BRD9 AASDHPPT MAPKAPK5 AP2M1 FBXO7 ADGRD2 HUWE1 ZNF431 EI24 ARMC9 USP28 TCF12 RRP7A MAS1 LIG1 GVQW3 OR10D3 BLNK SNX32 ZNF724 CACNA1C IFTAP FAM53C MALRD1 GSTT4 PHACTR1 MBTPS1 IRF4 FAM187A POLR3B LDLRAP1 BRIP1 AP2S1 TAFAZZIN NTN1 CALCOCO2 CDIN1 NCBP2L CAPN8 ZDHHC11B SLC9A3 SLC20A1 SLX4 EMG1 PDXK SMIM10L2B GLS TLE7 VANGL1 NSL1 ATP1B3 CRYBG3 EXOSC10 GJB3 FAT3 NXPE2 TPK1 PYURF TPH2 DYNC1LI2 GNG14 ZNF678 P2RY8 CCM2 BRD1 USO1 CCDC18 TZMP1 IL17RC BOP1 KRTAP5-1 SSH3 PIK3C3 ETDC HIPK2 CNOT12 SLC38A3 ZNF385C SMIM23 UBXN8 WAS RFK MEIKIN ERCC1 PABPC4L GPR137 DDX6 PRKAA1 THOC5 SLC39A10 TRIL SLC6A18 HIF1AN SLC35G6 LDB1 OTUD4 MAEA UEVLD IL12RB1 OTOGL IPO5 ACSL4 NUDT4 MAP3K15 NBEAL2 OR1M1 OGDH REEP4 EZH2 RMP24 WWTR1 EXOSC1 CITED2 SEC14L1 S100A10 NR2C2AP PSMB2 TEX51 SEPHS2 PRAMEF17 ANKRD18B PLCD4 HECTD4 USP17L7 H2BC8 ZNF783 SSR1 DNAJC13 NOBOX SCLY SPATA31C2 ADD1 CDKN3 QSER1 RNF152 DCP1A DCAF15 SCAP OR52E5 DOCK2 GPX4 PAPOLB KIZ KIAA1586 EIF2S3B REC8 TOP2A PFAS ALKAL1 ROCK2 CAD OR10A4 GRIFIN MBNL1 ZNF593 UBP1 SMARCD1 DHX33 DENND4A UMAD1 MEX3C ERVH48-1 PIK3R4 INO80C CTBP1 ABCC3 SARS1 RANBP1 OBP2B ATP6V0A2 KDM5C TGIF1 DIXDC1 SCAMP1 PSMB7 FBL OR13F1 RALA TENT5C SPEM3 PLCXD1 MIER2 CFL1 FDFT1 LYPD8 TINF2 DCDC2C DNM2 PTPRQ NUTM2D PEDS1 C11orf97 GPBP1 CHD7 NUP37 UROD PRB2 PPCS FBXW11 SPATA3 ISCU UBE2J1 TUBA1C LTB TENT4B FGFRL1 SDC1 ZDHHC20 PLET1 UBTFL1 WDR43 FNIP1 CRKL TTC24 F13A1 DERPC CNN3 PAPLN UBE2T ELF1 FASN KRTAP10-11 LIMS1 SLC6A8 HIKESHI SLC22A24 PPP1CA IHH NT5DC4 CDH20 ARF4 FTCDNL1 CCND2 CHST3 LPP IQANK1 C1orf87 BRPF1 ILK GOLGA6L2 KRTAP5-8 MANF LCE2C BATF3 NHSL2 LRRC53 TUBA4B ATIC SUPT7L ZSCAN5C DPAGT1 SND1 PTPN4 BID MAP3K14 ASDURF CYFIP2 ACACA MARK2 TEX53 TEX13A SELENOF SARM1 NCKAP1 EEFSEC GSTA4 PAMR1 TUT7 IKZF3 C14orf180 PPM1J EP300 PHLDA3 ANKUB1 CCDC197 RYK DYNLRB1 AFF1 HSPA13 CD24 FANCD2 MARCOL ODAD4 TRIM66 SMPD4 PRDM1 WDR81 RECQL4 SIK3 TMCO6 IL3RA PRKD1 CEBPZOS ZNHIT3 CTDSP1 UQCRC1 CCDC154 URB2 ADIPOR2 PLEKHH3 ARL8B PKN2 NCDN SNUPN LRCOL1 PRAC2 DHODH GOLGA6L7 RPS6KA1 MORF4L1 PDCD10 MUC13 ZAN KAT5 SPATA1 ORC2 IQCM SLC35B1 MLLT1 CPAP FLVCR1 STAP1 C17orf100 TFRC EIF4G2 MYO6 ST6GALNAC4 CCDC66 PAICS LRP10 HTD2 SMIM38 SLC66A1 GALR1 SAMM50 C13orf42 TAOK1 NCBP2AS2 SSR3 BPNT1 C19orf53 RPP38 SMAD7 TADA1 CLEC20A ELP2 KRT17 TLN1 ZMYM5 RRP1 ARID2 CRK SLC19A1 USP19 SREBF1 CCDC57 ADSS2 PCDH11Y HMCN2 NOP56 DUXB PSMB6 WDR3 MYB CDS2 COA5 RSL1D1 BLK COPS7B NCKAP1L YIF1A UNC93A PYDC5 UNC93B1 CCDC102A COXFA4L2 PGAM1 FPGS SIPA1L2 MEF2C PRSS41 IKZF1 ADGRB2 ZNF438 TMEM165 PTTG1IP2 KIAA0040 CYB561A3 C4orf54 AK2 ZC3H12D SHISA8 SMIM10L1 KCNIP3 SOD1 PAGE3 REELD1 MYMX AARSD1 SLC52A2 GSG1L2 MAML3 NCLN RAC1 BRAT1 PROSER3 LY6E CLCNKA MILR1 GLYATL1B HYPK DNAJC9 KIAA2012 MKKS HNMT SRM DBX1 SACM1L SCAF8 ZC3H4 SPPL2B FIGNL1 KLHL18 GCLM RPP40 MYORG CD19 KCNJ12 GSS MAK16 SLC35G3 TRPM7 IFITM2 IGSF9B SMARCE1 LACTBL1 ATP6V0B POU2AF1 SURF6 MYOM2 RNF186 MYO10 KLHDC7B DCTN6 MBD2 CHURC1 MSN TCF4 MOV10 TBC1D4 GIGYF2 PIK3R6 DNTTIP1 LCE1F OPLAH ERFL ITSN2 EED C1orf167 RSAD1 LIN7C CBFB SCD DEMA1 SMIM32 ALDH3B1 DOCK7 NLRP2B SLK SNURF FH KPNA2 RPP30 NOXA1 TMEM265 TRIM48 LCOR DLG5 ASXL2 SMIM40 HEATR1 COQ10B GAPVD1 OR2M7 C20orf204 CLDN34 RFC4 TARDBP DPP6 WWC2 CCDC163 ZNF595 CEP295 PDCD11 H2AZ1 LAMP3 KRTAP7-1 FOXL3 PRIM2 PTMA ERC1 HOXB9 PPP1R2C KMT2A DIS3 WDR59 CTNND1 UBE2L5 GART OR56A4 CEBPA PTK2 AMER3 CFAP74 COX14 METAP2 PHF3 UBR4 MED24 EXT2 YBX1 IL20 DCTD CCDC32 SMTNL1 ELL3 TVP23C PHIP APIP CA6 CCDC187 RFWD3 OR4C5 IRF8 DORIP1 SHLD3 CDK5 CCND3 ZCCHC8 MPHOSPH10 SPI1 SUZ12 RNFT2 MED13L CTC1 LYPLA2 MTHFD1 STC2 GCLC NAE1 NOP2 SUFU HAPSTR2 DOT1L ALG3 MINDY4B AGAP1 EBF1 ADSL PDCL3 SKP1 HDAC8 UBE2H AIFM2 LY6L UNK BCL2 CPOX CFAP65 ST13 IGLL1 GNG5 SDHC GRK1 DIP2A MARCHF5 ATP1B1 FIGNL2 SASS6 CSAG2 CLCN3 PRR36 CRTC2 SRGAP2 DDX23 CASQ2 ZNF511 DDX21 CDHR4 CCND1
